Paper: PMC6084355
Source: Rummagene, which extracts columns of genes from supplementary tables. Genes are given as human symbols even where the study used another organism, and not in the table's order.

Column: JNE-29-na-s002.docx-0-Peptide_Protein_Target
Caption: Antibodies are listed in the Supporting information (Table **S1**)  Click here for additional data file
Genes (12): BRD2, DLK1, FSHR, GHR, LEP, LEPR, MC2R, PLOD1, POMC, PRL, PRLR, TSHR
